Paper: PMC10115202
Gene lists read by software from the paper's tables and supplementary files (Rummagene). Names were converted to human gene symbols, whatever the organism studied; row order is not kept.

Column: ijgm-16-1317.nxml--Description
Caption: in LUAD and LUSC by calculating the correlation coefficients of CLEC4M with immune-related markers (**Table 4**)  The Correlations Between CLEC4M with Immune-Related MarkersCorT cellCD3ECD2CD8+ T cellCD8BCD45MonocyteCSF1RTAMCD68IL10M1 macrophageCD80IRF5IL6FCGR1AM2 macrophageCD206VSIG4MS4A4ANeutrophilsITGAMCD15NK cellKIR2DL3KIR3DL1KIR3DL2NCAM1NCR1Dendrotic cellTHBDNRP1IL3RAITGAXTh1STAT4STAT1Th2STAT6IL13TfhIL21Th17IL17ARORytTregCD25CCR8STAT5BT cell exhaustionCTLA4LAG3HAVCR2GZMB
Genes (39): THBD MRC1 KIR3DL2 CD8A FCGR1A IL13 STAT4 IL6 CTLA4 IL10 CCR8 KIR3DL1 IL17A PTPRC HAVCR2 VSIG4 STAT6 CD8B IRF5 MS4A4A CD68 ITGAX STAT1 CSF1R IL3RA CD80 FUT4 CD3E NRP1 ITGAM LAG3 STAT5B IL21 CD2 GZMB NCAM1 NCR1 STIM1 KIR2DL3
